Source: Rummagene, which extracts columns of genes from supplementary tables. Genes are given as human symbols even where the study used another organism, and not in the table's order.

Genes (1491): AAAS, AADAT, AAMDC, ABCB7, ABCB8, ABCC12, ABCG2, ABHD10, ABHD11, ABHD16A, ABHD16B, ABHD17A, ACAA2, ACAD8, ACAD9, ACADL, ACADS, ACADVL, ACAT1, ACAT2, ACBD3, ACE, ACO1, ACO2, ACOT7, ACOT9, ACP1, ACP2, ACP5, ACR, ACRV1, ACSBG2, ACSF3, ACSL1, ACSL3, ACSL5, ACSL6, ACSS1, ACTB, ACTC1, ACTL10, ACTL7A, ACTL7B, ACTN4, ACTR1A, ACTRT1, ACTRT3, ACYP1, ADAM2, ADAM20, ADAM32, ADCK1, ADCK5, ADGB, ADH5, ADNP, ADO, ADPRS, ADRM1, AFG1L, AFG3L2, AGK, AGO3, AGPAT2, AGPAT3, AGPAT5, AHCY, AHNAK, AIFM1, AIMP1, AK1, AK2, AK3, AK8, AKAP3, AKAP4, AKR1B1, AKR1E2, ALDH1A2, ALDH2, ALDH3A2, ALDH4A1, ALDH6A1, ALDH7A1, ALDH9A1, ALDOA, ALDOC, ALMS1, AMZ2, ANKEF1, ANKRD42, ANO10, ANXA1, ANXA2, ANXA5, ANXA6, AP1S2, APLP2, APOB, APOO, APP, APRT, AQP7, ARF1, ARF6, ARHGDIA, ARHGDIB, ARIH2, ARL1, ARL2, ARMC12, ARMC3, ARMC6, ARMC8, ARMH1, ARPC4, ARRDC5, ARSA, ART3, ASPH, ASRGL1, ATAD1, ATAD3A, ATL1, ATL3, ATP11C, ATP1A2, ATP1A4, ATP1B3, ATP2A2, ATP5F1A, ATP5F1B, ATP5F1C, ATP5F1D, ATP5F1E, ATP5IF1, ATP5ME, ATP5MF, ATP5PB, ATP5PD, ATP5PF, ATP5PO, ATP6V0A1, ATP6V0D1, ATP6V1A, ATP6V1B2, ATP6V1E2, ATP6V1F, ATP6V1G1, ATP6V1H, ATP8B3, AUH, AUP1, AXDND1, AZU1, B2M, BAG4, BAG5, BAG6, BANF1, BANF2, BASP1, BBOF1, BBS5, BCAP29, BCAP31, BCL2L14, BCS1L, BHMT, BOLA1, BOLA2B, BOLA3, BPGM, BPHL, BPI, BPIFA3, BPIFB2, BPNT1, BRD3, BRI3BP, BRPF1, BSG, BTBD16, C10orf120, C10orf53, C10orf67, C11orf42, C11orf71, C16orf78, C1orf185, C20orf96, C2orf76, C6orf118, C6orf163, CA2, CABCOCO1, CABYR, CALR, CAMK4, CAND1, CANX, CAP1, CAPZA1, CAPZA3, CARHSP1, CARS2, CATIP, CATSPER4, CATSPERG, CBY2, CCDC116, CCDC121, CCDC136, CCDC146, CCDC15, CCDC175, CCDC178, CCDC183, CCDC196, CCDC39, CCDC40, CCDC42, CCDC60, CCDC63, CCDC74B, CCDC77, CCDC81, CCDC83, CCDC85B, CCDC88B, CCDC90B, CCIN, CCSAP, CCT2, CCT3, CCT4, CCT5, CCT6A, CCT6B, CCT7, CCT8, CCT8L2, CD59, CD9, CDC34, CDH1, CDHR5, CDO1, CENPB, CEP135, CEP350, CEP44, CEP70, CEP76, CEP95, CES5A, CETN1, CFAP100, CFAP107, CFAP119, CFAP126, CFAP141, CFAP144, CFAP157, CFAP161, CFAP184, CFAP20, CFAP210, CFAP221, CFAP251, CFAP263, CFAP276, CFAP43, CFAP45, CFAP52, CFAP53, CFAP54, CFAP57, CFAP58, CFAP61, CFAP65, CFAP69, CFAP70, CFAP74, CFAP77, CFAP91, CFAP95, CFAP96, CFAP97D1, CFAP99, CFL2, CHCHD3, CHDH, CHPT1, CIMAP1A, CIMAP1B, CIMAP1C, CIMAP2, CIMIP1, CIMIP2A, CIMIP2C, CIMIP3, CIMIP4, CIMIP7, CISD2, CKB, CKLF, CLGN, CLHC1, CLN5, CLPP, CLPX, CLTA, CLTC, CLXN, CLYBL, CMPK1, CMTM2, CNBD1, CNBD2, CNDP2, CNFN, CNOT1, CNP, CNTRL, COA1, COIL, COL12A1, COPS3, COPS8, COQ9, COTL1, COX6B1, COX6B2, COX7A2L, COX7B2, CPA5, CPA6, CPD, CPQ, CPT2, CPTP, CPVL, CRAT, CREBZF, CREG1, CRELD2, CRISP2, CS, CSE1L, CSNK1G2, CSNK2A1, CSNK2A2, CT83, CTNNA1, CTSB, CTSF, CUL3, CUTA, CUTC, CXorf65, CYB5D1, CYB5R2, CYLC1, CYSTM1, DARS1, DAZAP1, DBI, DCAF7, DCAKD, DCDC2C, DCLK2, DCTN2, DCTN3, DCTN4, DCTN6, DDB1, DDI1, DDOST, DDX5, DEFB116, DEFB125, DEFB126, DEFB129, DEMA1, DESI1, DGKA, DGUOK, DHFR, DHODH, DHRS11, DHRS7B, DIABLO, DKKL1, DLAT, DLD, DLST, DMAC2L, DNAH1, DNAH10, DNAH12, DNAH14, DNAH17, DNAH2, DNAH3, DNAH6, DNAH7, DNAH8, DNAH9, DNAI1, DNAI3, DNAI4, DNAI7, DNAJA3, DNAJA4, DNAJB1, DNAJB12, DNAJB13, DNAJB4, DNAJB6, DNAJB8, DNAJC11, DNAJC19, DNAJC30, DNAJC5, DNAJC5B, DNAJC5G, DNAJC7, DNAL4, DNALI1, DNASE1L3, DNPEP, DPEP2, DPP3, DPP7, DPY19L1, DPY19L2, DPY30, DRAM1, DRC1, DRC10, DRC11, DRC11L, DRC2, DRC3, DRC4, DRC5, DRC7, DRC9, DSG1, DSP, DTYMK, DVL3, DYDC1, DYNC1H1, DYNLL1, DYNLRB2, ECH1, ECHS1, ECI1, ECI2, ECM1, EDIL3, EEF1A1, EEF1G, EEF2, EFCAB12, EFCAB3, EFCAB6, EFEMP1, EFHB, EFHC1, EFHC2, EFR3A, EIF3E, EIF3F, EIF3L, EIF4A1, EIF4E, EIF5A, EIF6, ELOB, ELOC, ELSPBP1, EMP1, ENKUR, ENO3, ENO4, ENOPH1, EPS15, EQTN, ERICH6, ERLIN2, ERMP1, ETF1, ETFA, ETFB, ETFDH, ETFRF1, EVI5L, EXOC5, EXOG, FAAH, FAHD1, FAHD2A, FAM124A, FAM161A, FAM162A, FAM170B, FAM185A, FAM194C, FAM221A, FAM221B, FAM47C, FAM78A, FAM81B, FASN, FBLN5, FBP2, FBXW10B, FBXW5, FDX1, FDX2, FDXR, FGL2, FH, FIBP, FKBP4, FLACC1, FLAD1, FLNB, FNDC8, FOXK2, FSCB, FSCN3, FSIP2, FTH1, FTL, FTMT, FUCA1, FUCA2, FUNDC2, FXR1, G6PC3, GALE, GALK1, GALM, GALT, GANAB, GAPDH, GAPDHS, GARIN1A, GARIN1B, GARIN2, GARIN3, GARIN4, GARIN5A, GARIN6, GARS1, GATB, GATD3, GCDH, GCLM, GDE1, GDI1, GEMIN4, GET3, GET4, GFUS, GGH, GHITM, GK2, GLB1, GLB1L, GLIPR1L1, GLO1, GLRX5, GLUD1, GLUL, GLYCTK, GML, GMPR2, GNPAT, GNS, GOT1, GOT1L1, GPC2, GPD2, GPI, GPX1, GPX6, GRHPR, GRPEL1, GSK3A, GSR, GSTM3, GSTO2, GSTT4, GSTZ1, H1-3, H1-4, H1-5, H2AC25, H2AX, H2BC1, H2BC18, H6PD, HACD3, HADHA, HADHB, HAGH, HDDC2, HDGFL1, HDHD2, HERC4, HERPUD2, HEXA, HEXB, HIBADH, HIBCH, HIKESHI, HINT2, HINT3, HIP1, HIPK1, HK1, HMGCL, HMOX2, HNRNPA0, HNRNPA1, HNRNPA2B1, HNRNPA3, HNRNPH1, HNRNPK, HNRNPM, HNRNPU, HOOK1, HRAS, HSCB, HSD17B10, HSD17B12, HSD17B8, HSDL1, HSP90AA1, HSP90B1, HSPA4, HSPA4L, HSPA5, HSPA8, HSPA9, HSPB1, HSPD1, HSPE1, HTRA2, HYDIN, IARS1, IARS2, IDE, IDH1, IDH2, IDH3A, IDH3B, IDH3G, IFT38, IGBP1, IL4I1, IMMT, IMPA1, INSL6, IPO5, IQANK1, IQCF1, IQCF2, IQCF5, IQCH, IQGAP2, IQUB, IRGC, ISCA2, ISCU, ISOC2, ISYNA1, ITPRIPL1, IVD, IZUMO2, IZUMO3, IZUMO4, JCHAIN, JUP, KCNU1, KIF11, KIF9, KLHL10, KLHL11, KPNA3, KRT1, KRT14, KRT15, KRT17, KRT18, KRT19, KRT26, KRT4, KRT5, KRT7, KRT71, KRT78, KYAT3, L2HGDH, LACTB, LANCL1, LANCL2, LAP3, LARP1B, LBR, LCMT1, LDHA, LELP1, LEMD1, LETM1, LETM2, LETMD1, LIN7A, LIPE, LIPT2, LKAAEAR1, LMAN2, LMNA, LMNTD1, LMNTD2, LONP1, LPCAT3, LRG1, LRGUK, LRP2BP, LRP8, LRPPRC, LRRC18, LRRC23, LRRC43, LRRC51, LRRC57, LRRC71, LRRC72, LRRCC1, LRRD1, LRRIQ3, LRRIQ4, LRRK1, LSM2, LSS, LTF, LUZP2, LY6E, LY6K, LYPLA1, LYPLAL1, LYRM1, LYRM4, LYRM7, LYZL4, LZTFL1, MACROD1, MACROH2A1, MAIP1, MAN2C1, MANBA, MANEA, MAOA, MAOB, MAPK9, MARCHF10, MATN4, MATR3, MBLAC2, MCAT, MCEE, MCUR1, MDH1, MDH1B, MDH2, ME1, ME2, MECR, MELTF, MGAT1, MGST3, MIB1, MICOS10, MICOS13, MIMS1, MIPEP, MISO1, MIX23, MLEC, MLF1, MLST8, MMEL1, MMP23B, MMUT, MNS1, MORN2, MORN3, MORN5, MOSPD2, MOSPD3, MPC1L, MRI1, MROH1, MROH5, MRRF, MS4A13, MS4A5, MSMB, MSRA, MT-ATP6, MT-ATP8, MT-CO1, MT-CO2, MT-ND1, MT-ND2, MT-ND3, MT-ND4, MT-ND5, MTARC2, MTCH2, MTHFD1, MTHFD1L, MTPN, MTRES1, MTRF1L, MTX1, MTX2, MTX3, MYCBP, MYCBPAP, MYG1, MYL12A, MYL6B, MYO19, MYO6, NAA11, NADK2, NAPA, NAPEPLD, NAPG, NAXD, NAXE, NCSTN, NDC1, NDRG3, NDUFA10, NDUFA11, NDUFA12, NDUFA13, NDUFA2, NDUFA5, NDUFA6, NDUFA7, NDUFA8, NDUFA9, NDUFB10, NDUFB11, NDUFB3, NDUFB5, NDUFB6, NDUFB7, NDUFB8, NDUFB9, NDUFC2, NDUFS1, NDUFS3, NDUFS4, NDUFS5, NDUFS6, NDUFS7, NDUFS8, NDUFV1, NDUFV2, NEURL2, NFS1, NFXL1, NIF3L1, NIPSNAP2, NIPSNAP3A, NIT2, NKIRAS2, NLRX1, NME2, NME5, NME7, NME8, NMNAT3, NNT, NPC2, NPEPPS, NPM1, NPPC, NQO1, NRDC, NRM, NSFL1C, NT5E, NUBPL, NUCB2, NUDCD3, NUDT18, NUDT2, NUDT3, NUDT6, NUDT9, NUP155, NUP205, NUP210L, NUP35, NUP54, NUP58, NUP62, NUP93, NUP98, NUTF2, NXN, OCIAD1, ODAD1, ODAD2, ODAD3, ODF1, ODF2, OGDH, OGFOD2, OLA1, OPA1, OPA3, OPLAH, OSBP2, OTUB1, OTUB2, OXCT1, OXSM, PA2G4, PACSIN2, PAFAH1B3, PAM16, PANK2, PAOX, PARL, PARS2, PBXIP1, PC, PCBD2, PCBP1, PCCA, PCCB, PCK2, PCLO, PCMT1, PCYT1A, PDCD6, PDCD6IP, PDCL2, PDE10A, PDE4A, PDE6D, PDGFD, PDHA1, PDHA2, PDHB, PDHX, PDILT, PDK1, PDK3, PDP1, PDPR, PEBP1, PFKP, PFN1, PFN3, PFN4, PGAM1, PGAM2, PGAM5, PGD, PGK1, PGK2, PGM1, PGP, PHB1, PHB2, PHOSPHO1, PHPT1, PHTF2, PI4K2B, PIGN, PIP4K2C, PIP5K1A, PISD, PITPNA, PITRM1, PKD2L2, PKDREJ, PKM, PLA2G6, PLBD1, PLBD2, PLCD4, PLCZ1, PLG, PLGRKT, PLP2, PLS1, PLSCR1, PMFBP1, PMM2, PMPCA, PMPCB, PNLIPRP2, PNPLA7, PNPT1, POC1A, POC1B, POLDIP2, POLG, PP2D1, PPA2, PPEF1, PPIB, PPIF, PPIL6, PPM1A, PPM1B, PPM1J, PPP1CA, PPP1CB, PPP1CC, PPP1R2, PPP1R36, PPP1R7, PPP2CB, PPP2R1A, PPP2R2A, PPP2R2C, PPP2R5A, PPP3CC, PPP4C, PPP4R1, PPP6C, PPT1, PRCP, PRDX5, PREP, PRKAR1A, PRKAR1B, PRKAR2A, PRKX, PRM2, PROM1, PRSS37, PRSS50, PRSS54, PRSS58, PRSS8, PRXL2A, PRXL2C, PSEN1, PSMA1, PSMA2, PSMA3, PSMA4, PSMA5, PSMA6, PSMA7, PSMA8, PSMB2, PSMB3, PSMB4, PSMB5, PSMB6, PSMB7, PSMC1, PSMC2, PSMC3, PSMC5, PSMC6, PSMD1, PSMD11, PSMD12, PSMD13, PSMD14, PSMD2, PSMD3, PSMD6, PSMD8, PSMD9, PSME2, PSME3, PSME4, PSMG1, PTBP2, PTGR1, PTGR2, PTPA, PTPMT1, PTPN23, PTRH2, PTRHD1, QDPR, QPCT, QSOX1, RAB10, RAB18, RAB1A, RAB1B, RAB23, RAB28, RAB2A, RAB2B, RAB42, RAB4A, RAB5A, RAB5B, RAB5C, RAB8B, RABEP1, RABL2B, RAD23B, RAE1, RALA, RALB, RANBP1, RANBP2, RANGRF, RARRES1, RCN1, RDH11, REEP3, RELCH, RGS22, RGSL1, RHOG, RIBC2, RIIAD1, RINT1, RLN3, RMDN1, RNASE4, RNASE6, RNF44, ROGDI, ROPN1, ROPN1L, RP2, RPIA, RPL11, RPL14, RPL6, RPLP0, RPN2, RPS11, RPS16, RPS17, RPS24, RPS8, RPS9, RRBP1, RSPH1, RSPH14, RSPH3, RSPH6A, RSPH9, RTCB, RUNDC3A, S100A11, S100A12, S100A14, S100A9, SAFB, SAMD15, SAMM50, SARAF, SARS1, SAXO1, SAXO4, SBDS, SCAMP1, SCAMP2, SCCPDH, SDF4, SDHA, SDHAF2, SDHB, SDHC, SDR39U1, SEC13, SEC22B, SEC61A2, SEC61B, SEC62, SEC63, SELENOF, SELENOS, SEPHS2, SEPTIN10, SEPTIN4, SEPTIN7, SEPTIN8, SEPTIN9, SERPINA5, SERPINE2, SERPING1, SFPQ, SFXN2, SH3GL3, SH3GLB1, SHBG, SHCBP1L, SHH, SIAE, SIRT3, SIRT5, SKIC8, SLC17A5, SLC22A16, SLC25A1, SLC25A10, SLC25A11, SLC25A12, SLC25A13, SLC25A19, SLC25A2, SLC25A20, SLC25A21, SLC25A22, SLC25A24, SLC25A25, SLC25A3, SLC25A31, SLC25A32, SLC25A35, SLC25A37, SLC25A4, SLC25A41, SLC25A42, SLC25A5, SLC25A51, SLC25A6, SLC26A8, SLC27A4, SLC2A3, SLC30A1, SLC30A9, SLC37A4, SLC38A4, SLC3A2, SLC44A5, SLC9B1, SLC9C2, SLCO4C1, SLCO6A1, SMCP, SMG8, SMIM12, SMIM20, SMPD4, SMU1, SNAP29, SNX6, SOD2, SORT1, SP5, SPA17, SPACA1, SPACA3, SPACA4, SPACDR, SPAG17, SPAG6, SPAG8, SPATA17, SPATA19, SPATA24, SPATA45, SPATA6, SPATA6L, SPATA9, SPCS2, SPCS3, SPEF2, SPEM1, SPEM2, SPESP1, SPG7, SPMAP1, SPMAP2, SPMAP2L, SPMIP1, SPMIP10, SPMIP11, SPMIP2, SPMIP3, SPMIP6, SPMIP7, SPMIP9, SPRYD4, SPZ1, SQOR, SRPK2, SRR, SSBP1, SSMEM1, SSNA1, ST13, STK11, STK33, STK39, STOML2, STPG1, STPG2, STUB1, STX12, STX2, STX5, STYXL1, SUCLA2, SUCLG1, SUCLG2, SUMO3, SUN5, SUOX, SURF1, SURF4, SYPL1, SZRD1, TALDO1, TBC1D21, TBC1D31, TBCD, TCEANC2, TCHP, TCP1, TCP11, TEKT1, TEKT3, TEKT5, TEKTIP1, TEKTL1, TENT5C, TES, TEX101, TEX26, TEX29, TEX35, TEX36, TEX46, TEX47, TEX50, TFG, THTPA, TIMM13, TIMM17B, TIMM21, TIMP2, TIPE3, TKFC, TM9SF4, TMED10, TMED2, TMEM11, TMEM139, TMEM141, TMEM14C, TMEM190, TMEM205, TMEM208, TMEM209, TMEM210, TMEM269, TMEM38B, TMEM53, TMEM65, TMEM89, TNFAIP2, TOE1, TOLLIP, TOMM20, TOMM22, TOMM34, TOMM40, TOMM5, TOMM6, TOMM7, TPI1, TPP2, TPPP2, TPT1, TRAP1, TRAPPC1, TRAPPC2, TRAPPC4, TRAPPC5, TRAPPC6B, TRIM42, TRIM45, TRIM52, TSFM, TSGA10, TSGA13, TSKS, TSN, TSSK1B, TSSK2, TSSK3, TSSK4, TSSK6, TSTD1, TTC16, TTC19, TTC29, TTLL2, TUBA1A, TUBA8, TUBB, TUBB4B, TUBB6, TUBG1, TUFM, TXN2, TXNDC17, TXNRD1, TXNRD2, UBA1, UBA6, UBE2D2, UBE2D3, UBE2M, UBE2V1, UBR4, UBXN11, UBXN4, UBXN6, UBXN8, UCHL3, UCHL5, UGGT2, UMOD, UQCRC1, UQCRFS1, UQCRQ, USP2, USP25, USP49, USP5, USP9Y, VAPA, VAPB, VARS1, VASN, VAT1, VDAC3, VKORC1, VKORC1L1, VPS13A, VPS16, VPS29, VPS35, VSNL1, VTA1, VWA8, WARS2, WBP2NL, WDR26, WDR38, WDR64, WDR87, WDR91, WWP1, XPNPEP3, XPO1, XPO7, YBX2, YDJC, YKT6, YWHAB, YWHAE, YWHAG, YWHAQ, YWHAZ, ZBTB21, ZDHHC20, ZMYND12, ZPBP, ZPBP2
Column: 41598_2024_80556_MOESM12_ESM.xlsx-Table_S3-Gene_Symbol

Genes (16): ACRV1, COX6B2, DPY19L2, EQTN, H1-4, KRT19, KRT4, LELP1, NDUFB10, ODF1, ODF2, PSMA5, SMCP, SPA17, SPATA6L, TSGA10
Column: 41598_2024_80556_MOESM12_ESM.xlsx-Table_S5-Unnamed_35

Genes (175): ACADL, ACYP1, AIFM1, AK1, AK2, AK3, AK8, AKAP4, ALDH9A1, AQP7, ASRGL1, ATP5F1A, ATP5F1B, ATP5F1C, ATP5F1E, ATP5IF1, ATP5ME, ATP5MF, ATP5PD, AUH, BASP1, BPNT1, BSG, CATIP, CCDC136, CCDC183, CCDC63, CDH1, CETN1, CFAP100, CFAP263, CIMAP1A, CMTM2, COX6B2, CPVL, CRELD2, CS, CSNK2A1, CTSB, DCDC2C, DKKL1, DLAT, DLD, DLST, DMAC2L, DNAJA3, DNALI1, DPY19L2, DRC2, DRC4, DRC9, DYNLL1, ENKUR, EQTN, FBP2, FGL2, FTMT, FUCA1, G6PC3, GPI, GSTM3, GSTO2, H1-4, HDHD2, HEXB, HK1, HSD17B10, IDH3B, IQCF1, IRGC, JUP, KIF11, LAP3, LTF, LYZL4, MACROD1, MAIP1, MLEC, MT-CO1, MTARC2, MTCH2, MTX2, NAPA, NAPEPLD, NCSTN, NDUFA10, NDUFA5, NDUFA7, NDUFA8, NDUFB10, NDUFB11, NDUFB3, NDUFB5, NDUFB6, NDUFB9, NDUFC2, NDUFS3, NDUFS4, NDUFS8, NIF3L1, NIPSNAP2, NME5, NRDC, NUDT18, NUP54, ODF1, ODF2, PCCA, PDE10A, PDHB, PDP1, PEBP1, PGAM2, PGAM5, PGK1, PHB2, PHOSPHO1, PIP4K2C, PLCZ1, PLSCR1, PNLIPRP2, PPA2, PPP1CB, PRCP, PREP, PRSS50, PSMA3, PSMA8, PSMB3, PSMB5, PSMC3, PSMG1, QSOX1, RAB28, RAB2A, RGSL1, RNASE4, ROPN1L, RSPH9, SAXO1, SERPINA5, SKIC8, SLC25A10, SLC25A13, SLC2A3, SLC37A4, SLCO4C1, SMCP, SMIM20, SPACA4, SPG7, SSNA1, ST13, STK33, STUB1, SYPL1, TCP11, TIMM21, TKFC, TMEM14C, TMEM269, TOMM20, TOMM22, TOMM5, TRAPPC1, TTC19, TUBA8, TUBB, TUBB4B, TXN2, UCHL3, UQCRQ, VKORC1L1, ZDHHC20, ZPBP
Column: 41598_2024_80556_MOESM12_ESM.xlsx-Table_S8-Gene_name

Paper: PMC11603158
